Paper: PMC7884041 (part 2 of 3)
Source: Rummagene, which extracts columns of genes from supplementary tables. Genes are given as human symbols even where the study used another organism, and not in the table's order.

Column: ACEL-20-e13310-s002.xlsx-DE_genes_FDR_0_05_A_NSCvsY_NSC-Ensembl_ID
Caption: that were upregulated/downregulated in aged versus adult SCs and non‐SCs are shown in Table **S2**  Table S2  Click here for additional data file
Genes (2259): AACS, AADAT, ABCA10, ABCA2, ABCA6, ABCA8, ABCB8, ABCD1, ABHD12B, ABHD14A, ABHD14B, ABHD15, ABHD17C, ABHD5, ABITRAM, ABL1, ABTB3, ACAA2, ACAD9, ACAP3, ACCS, ACOT4, ACOT8, ACOX2, ACP5, ACP6, ACSL1, ACSL4, ACSS2, ACTN1, ACTR1A, ACTRT3, ACVR2A, ACVR2B, ADAM12, ADAM22, ADAMTSL3, ADAMTSL5, ADAP1, ADARB1, ADCK1, ADGRB2, ADGRF4, ADGRL2, ADGRL3, ADM5, ADRA2C, ADRB1, ADRM1, ADSL, AFG1L, AFG2A, AFG2B, AGAP6, AGAP9, AGBL2, AGER, AGO3, AGPS, AIF1, AIF1L, AIFM2, AJAP1, AK1, AK4, AK8, AK9, AKT2, ALDH3B2, ALDH6A1, ALG10B, ALG9, ALOX5, AMER1, AMOT, ANGPTL2, ANKRD13B, ANKRD18A, ANKRD22, ANKRD33B, ANKRD34A, ANKS6, ANLN, ANO9, ANOS1, ANTXR1, ANTXR2, ANXA13, ANXA2R, AP2B1, AP3B2, APBB2, APC2, APH1B, APOBEC2, APOC1, APOD, APOL3, AQP9, ARAP2, ARAP3, ARFGEF3, ARFRP1, ARHGAP19, ARHGAP22, ARHGAP25, ARHGAP28, ARHGAP29, ARHGAP31, ARHGAP33, ARHGAP35, ARHGAP39, ARHGAP4, ARHGAP44, ARHGAP5, ARHGEF11, ARHGEF17, ARHGEF28, ARHGEF40, ARID2, ARID3B, ARL14, ARL4C, ARL5A, ARMCX2, ARMCX3, ARMH1, ARMH4, ARNT, ARRB2, ARSA, ARSJ, ARSK, ASAH2B, ASAP1, ASB11, ASB2, ASB7, ASCL2, ASF1B, ASGR2, ASIC1, ASPRV1, ASS1, ASTN2, ATF2, ATF7IP2, ATG14, ATIC, ATP11C, ATP2B2, ATP2B4, ATP6V0B, ATP6V0E2, ATP6V1B2, ATP6V1D, ATP7B, ATP8A1, ATP8A2, ATP8B3, AUNIP, AURKA, AVIL, B3GALNT1, B3GAT3, B3GLCT, B4GALT5, B9D1, BAHCC1, BANP, BAZ1B, BCAM, BCAN, BCL2L13, BCO2, BDKRB2, BEND5, BEND7, BEST2, BEST4, BHLHE40, BHLHE41, BICDL1, BICDL2, BICRA, BLMH, BLOC1S3, BLOC1S6, BMERB1, BMF, BMP8A, BMPR1A, BNIP2, BNIP3L, BNIPL, BOC, BRD10, BRD7, BRPF3, BRWD3, BST1, BTBD2, BTBD9, BTD, BTN2A2, BUD13, C11orf65, C12orf56, C12orf60, C14orf132, C15orf62, C16orf86, C17orf107, C17orf114, C17orf67, C1QTNF1, C1QTNF12, C1QTNF4, C1QTNF6, C1orf115, C1orf226, C1orf50, C1orf53, C1orf54, C20orf96, C21orf58, C2CD3, C2CD4D, C2orf92, C3orf38, C5orf22, C6orf132, C6orf62, C9orf152, CA13, CA2, CA3, CABIN1, CACNA1C, CACNB2, CACNB4, CAD, CADM4, CADPS2, CALML4, CALN1, CAMK1, CAMK1G, CAND1, CAND2, CANT1, CAP1, CAPN3, CAPS, CAPS2, CARD10, CARD6, CARMIL3, CASD1, CASP1, CASP9, CASS4, CAV1, CAV2, CAVIN2, CBFA2T3, CBX7, CC2D2A, CCDC102A, CCDC117, CCDC125, CCDC142, CCDC15, CCDC184, CCDC191, CCDC28B, CCDC39, CCDC40, CCDC8, CCDC85A, CCDC88A, CCDC88C, CCDC92, CCER2, CCL19, CCL27, CCL7, CCN3, CCNJL, CCNO, CCNQ, CD101, CD200, CD200R1, CD248, CD300E, CD300LF, CD55, CD59, CD68, CD74, CD81, CDADC1, CDC25A, CDC27, CDC42BPG, CDC42EP5, CDC42SE1, CDC7, CDCA5, CDH11, CDH22, CDH3, CDHR2, CDHR3, CDK1, CDK14, CDK16, CDK18, CDK4, CDK5R1, CDKL5, CDKN2A, CDKN2B, CDPF1, CDS2, CEBPA, CEMIP, CEMP1, CENPS, CEP120, CEP126, CEP162, CEP290, CEP44, CEP57L1, CEP68, CEP70, CERS3, CFAP144, CFAP418, CFAP69, CFAP97, CFB, CGAS, CGB7, CGNL1, CHAF1B, CHD1, CHD9, CHDH, CHI3L2, CHIC1, CHIC2, CHMP4C, CHP2, CHPF2, CHRM1, CHRM5, CHRNA5, CHRNB1, CHST14, CHST2, CIAPIN1, CIDEA, CILK1, CIMAP3, CIP2A, CIPC, CISH, CKB, CLCC1, CLCN6, CLDN1, CLDN22, CLDND1, CLEC5A, CLIC3, CLIC6, CLIP1, CLSTN3, CLTCL1, CLU, CMTM3, CMTR2, CNNM1, CNNM4, CNPPD1, CNTFR, CNTROB, COA8, COL13A1, COL14A1, COL18A1, COL1A1, COL1A2, COL27A1, COL4A2, COL4A4, COL5A2, COL7A1, COL8A1, COL8A2, COMP, COPG2, CORO1B, CORO2B, CORO6, COX18, COX7A2L, COXFA4L3, CPAP, CPE, CPLANE2, CPNE7, CPS1, CPT1A, CPVL, CRABP1, CRABP2, CRACDL, CRAMP1, CRAT, CRB3, CREB3L2, CREM, CRISPLD2, CROT, CRPPA, CRTAC1, CS, CSNK2A2, CSTA, CSTF2T, CSTF3, CTC1, CTH, CTNND2, CTNS, CTSZ, CTXND1, CUEDC1, CUL4B, CUL9, CXCL10, CXCL3, CXCR4, CYB561A3, CYCS, CYFIP2, CYP20A1, CYP27C1, CYP39A1, CYP4F8, CYSRT1, CYYR1, DACH1, DAGLB, DALRD3, DBR1, DCAF17, DCLRE1A, DCST2, DCT, DDIAS, DDOST, DDX19B, DDX24, DDX25, DDX39A, DDX43, DDX60L, DENND4B, DENND5B, DENND6B, DEPDC1, DEPDC1B, DEPDC5, DERA, DGKE, DGKG, DHDH, DHRS13, DHRS9, DHX36, DHX37, DHX57, DIAPH3, DIO2, DIRAS3, DISP1, DKC1, DLD, DLG3, DLGAP2, DLGAP5, DLK1, DLX1, DLX2, DLX4, DMAC2L, DMC1, DMD, DNAAF11, DNAH1, DNAH3, DNAI4, DNAI7, DNAJA4, DNAJC18, DNAJC28, DNAL1, DNER, DNHD1, DNLZ, DNM1, DOC2B, DOCK8, DPCD, DPP4, DPP6, DPY19L1, DPY19L2, DPY19L4, DRC10, DSCC1, DSEL, DSG2, DSG3, DST, DTX4, DUOX2, DUSP12, DUSP2, DUSP22, DYM, DYNC1H1, DYNLRB2, DZIP3, E2F8, EAF2, EARS2, EBNA1BP2, EBPL, ECE1, ECRG4, EDNRA, EEF1AKMT3, EEF1AKMT4, EFCAB13, EFCAB6, EFEMP2, EFHC2, EFNA3, EGFL7, EGR3, EHD1, EHD3, EIF1, EIF1AD, EIF2B4, EIF2B5, EIF4G3, EIF5A, EIF5A2, ELL3, ELOVL1, EMG1, EML5, EN2, ENC1, ENOPH1, ENPP2, ENTPD5, ENTPD6, ENTREP3, EPB41, EPB41L1, EPHB2, EPHX2, EPHX3, EPS15, EPSTI1, ERAP1, ERAP2, ERCC5, ERLIN2, ESR1, ETAA1, ETV1, ETV4, EVA1A, EXD2, EXOG, EXT1, F2RL1, FAAP24, FABP3, FABP5, FABP6, FADD, FAHD2B, FAM13C, FAM168A, FAM169A, FAM20A, FAM219A, FAM76B, FAM78B, FANCD2, FANCF, FANCG, FARS2, FAXC, FBF1, FBXL16, FBXL20, FBXO2, FBXO22, FBXO30, FBXO38, FBXO46, FBXO48, FBXW7, FCRLB, FEM1B, FERMT1, FEZ1, FGD3, FGF11, FGFRL1, FH, FIBIN, FILIP1L, FITM2, FKBP11, FKBP7, FLNA, FLVCR1, FLVCR2, FMNL2, FMO4, FN3K, FOLH1, FOXE1, FOXF2, FOXJ1, FOXO4, FOXP4, FPGT, FRAS1, FREM2, FRK, FRMD8, FSBP, FSHR, FSIP1, FST, FSTL1, FTCDNL1, FUBP1, FUOM, FUT2, FUT8, FXN, FXYD5, FZD4, G2E3, GAB2, GABRA3, GABRA4, GABRB3, GABRQ, GAK, GALK1, GALNT1, GALNT10, GALNT12, GALNT14, GALNT5, GALT, GANC, GAPT, GAREM1, GAS2, GASK1B, GATD3, GBA2, GBP3, GBP4, GCAT, GCGR, GCLM, GCNA, GCSAM, GDI1, GDPD3, GEMIN5, GFER, GFM1, GFPT2, GGA2, GGH, GGN, GGT6, GHDC, GIMAP2, GIMAP8, GIN1, GINS1, GIPR, GJA4, GJB4, GJC2, GLE1, GLIPR2, GLIS2, GLRX, GLS2, GLT1D1, GLTP, GLTPD2, GLYCTK, GM2A, GMCL1, GMIP, GMPR, GNAI1, GNAZ, GNPDA1, GOLM1, GPATCH2, GPATCH4, GPC1, GPC2, GPC4, GPC6, GPR107, GPR143, GPR171, GPR183, GPR3, GPR37, GPR39, GPR61, GPR62, GPR68, GPRASP1, GPRASP2, GPRC5A, GPRIN1, GPSM1, GPX1, GRB10, GRHL1, GRHPR, GRIA1, GRID2IP, GRIP1, GRK4, GRK7, GRM2, GRN, GSDME, GSN, GSPT2, GSTA4, GSTT2B, GTF2E1, GTF2H4, GTF3A, GTPBP10, GTPBP2, GTPBP4, GUCY2C, GUF1, GYPC, H1-1, H1-5, H2AC11, H2AC14, H2AC16, H2AC17, H2AC8, H2BC10, H2BC9, H4C4, H4C8, HAGH, HARS1, HAUS7, HCN3, HDAC5, HDX, HEATR3, HEG1, HELB, HELZ2, HEMK2, HENMT1, HEPHL1, HERC6, HES6, HESX1, HEXIM2, HFE, HHAT, HIBADH, HIGD1A, HIVEP3, HLA-DMA, HLA-DOA, HLA-DQA1, HLA-DQB1, HLA-DQB2, HLA-G, HLCS, HMCN1, HMGB3, HMGCS1, HNRNPA0, HNRNPUL2, HORMAD1, HOXA3, HOXA4, HOXA5, HOXC12, HOXC13, HOXD1, HOXD10, HOXD11, HOXD9, HPGDS, HPS3, HPX, HRH2, HS1BP3, HS6ST1, HSBP1L1, HSD17B13, HSF4, HSPA13, HSPA1L, HTRA1, HUS1, HUS1B, HUWE1, HYAL3, HYCC2, HYKK, HYPK, ICE2, IDE, IDI1, IDI2, IFI44L, IFIT3, IFT122, IFT70A, IFT70B, IFT81, IGFBP5, IGFBP6, IGFBP7, IGFL3, IGFL4, IGSF10, IGSF22, IL12RB2, IL17RD, IL18R1, IL1RN, IL23A, IL27RA, IL33, IL36G, IL3RA, ILK, INCENP, INHBB, INPP4B, INSIG2, INSYN2A, INTS12, INTS15, INTS6, INTS6L, IQCE, IQCH, IQCJ-SCHIP1, IQGAP1, IRAG1, IRAK3, IREB2, IRF5, IRF9, IRGQ, IRX1, IRX6, ISG15, ISL2, ITGA2, ITGA9, ITGB4, ITGB6, ITGB8, ITIH5, ITM2A, ITPKB, ITSN1, ITSN2, IVD, JADE3, JAG2, JAM3, JAZF1, JDP2, JMY, JPH1, JPH2, KALRN, KANK2, KANK3, KANSL1L, KATNB1, KAZALD1, KBTBD6, KCNAB3, KCND3, KCNH3, KCNIP2, KCNJ14, KCNJ15, KCNJ2, KCNJ5, KCNK15, KCNK5, KCNMA1, KCNN4, KCTD14, KCTD19, KCTD21, KCTD6, KCTD7, KDM6B, KHDC1, KHDRBS3, KIAA0825, KIAA1586, KIAA1614, KIAA1671, KIF12, KIF3B, KIF4A, KIF7, KIFC2, KIT, KLB, KLC4, KLF16, KLHDC10, KLHDC2, KLHDC4, KLHDC7B, KLHL11, KLHL17, KLHL18, KLHL22, KLHL3, KLHL31, KLHL8, KLK8, KMT5C, KNL1, KRABD1, KRABD4, KRT10, KRT13, KRT14, KRT17, KRT28, KRT3, KRT32, KRT5, KRT72, KRT75, KSR1, KXD1, KYAT1, KYNU, L2HGDH, L3MBTL2, L3MBTL3, L3MBTL4, LAMA1, LAMA5, LAMB1, LAMC1, LARGE2, LARP1, LARP6, LASP1, LBH, LCA5, LCAT, LCE1B, LDHD, LDLRAD3, LEF1, LEPR, LFNG, LGALS2, LGALS7, LGI3, LHX2, LIAT1, LIFR, LIG3, LIME1, LIN52, LIPE, LIPT2, LMBR1L, LMCD1, LMOD1, LMTK1, LNX2, LOC102724200, LOC112694756, LOC122539214, LPAR1, LPIN2, LRFN1, LRFN4, LRP12, LRP5, LRRC17, LRRC20, LRRC23, LRRC27, LRRC3, LRRC36, LRRC37A3, LRRC38, LRRC40, LRRC42, LRRC49, LRRC56, LRRC7, LRRFIP1, LRRFIP2, LRRN4CL, LSAMP, LSM11, LSMEM1, LTBP4, LTF, LURAP1, LY6G5C, LY96, LYPD3, LYPD6B, LYSMD1, LZTS1, LZTS3, MAB21L3, MAF, MAGEH1, MAGI2, MAL2, MAMSTR, MAN1A1, MAN2B2, MANBA, MAP10, MAP1A, MAP1LC3B, MAP2K6, MAP3K7CL, MAP6D1, MAP7D2, MAPK1, MAPK8IP1, MARCHF10, MARCHF2, MARCO, MARK1, MARS2, MAST1, MAT1A, MATN4, MBLAC1, MBP, MBTD1, MC1R, MCAM, MCHR1, MCM3AP, MCTP2, MDN1, ME2, MEA1, MEAK7, MED7, MESP1, MEST, MET, METAP1D, METTL25B, METTL4, MEX3A, MEX3C, MFAP4, MFGE8, MFN1, MFSD12, MGARP, MGMT, MGP, MIB1, MICU3, MIEF1, MIEF2, MIER1, MIGA1, MINDY1, MINDY4, MIPEP, MIPOL1, MITF, MIX23, MKLN1, MKRN1, MKRN2OS, MLC1, MLIP, MLLT11, MLX, MLXIPL, MMP17, MMP7, MN1, MNS1, MOB2, MOB3B, MOB3C, MOCOS, MORC4, MORN1, MORN4, MOV10, MPDZ, MPPED1, MPV17L, MPZL3, MRAP, MRAP2, MRFAP1L2, MRM1, MRM2, MROH1, MROH2A, MROH6, MRPL49, MRPS17, MSC, MSH3, MSL1, MSL2, MSMO1, MSRB2, MSX1, MT1H, MTARC1, MTCH1, MTCL2, MTF1, MTFP1, MTFR2, MTMR14, MTMR4, MTMR7, MTMR9, MTR, MTX3, MUC16, MUC20, MX1, MYD88, MYEF2, MYL11, MYOM2, MZF1, N4BP2, NAA40, NAA60, NAALADL2, NAF1, NAGS, NAP1L5, NAPA, NAPEPLD, NAT14, NAT9, NATD1, NBPF11, NBPF15, NBPF3, NCAPH, NCEH1, NCKAP5, NCKIPSD, NCOA2, NCOA6, NCOR2, NDE1, NDEL1, NDRG2, NDUFA9, NDUFAF3, NDUFAF7, NECTIN4, NEK1, NEK2, NETO2, NEU3, NEURL1, NEURL2, NEXN, NFIB, NFIX, NGFR, NHLRC1, NIF3L1, NINJ2, NINL, NIPA1, NIPA2, NIPAL1, NIPAL3, NIPSNAP3B, NKAPL, NKD2, NKX1-2, NLGN2, NLGN4X, NLK, NMB, NNMT, NOL4L, NOS1AP, NOTCH1, NOTCH4, NOX1, NOXO1, NPAS1, NPB, NPDC1, NPIPA1, NPIPA5, NPIPB15, NPIPB2, NPNT, NPW, NR1D2, NR1H3, NR1I3, NR2F2, NR3C2, NRM, NRP1, NRP2, NSD2, NSMAF, NSUN7, NTF3, NTN1, NUDT11, NUDT16, NUFIP1, NUP188, NUP210, NUP43, NUPR2, NXPE3, OAF, OAS2, OASL, OCEL1, OCRL, ODAD3, ODF2, OGFOD1, OGG1, OLFML2A, OOEP, OPHN1, OPLAH, ORC1, OSBPL3, OSCP1, OSMR, OTULIN, OXCT1, OXER1, OXSR1, P2RY1, PABIR3, PAF1, PAFAH2, PALM, PAM, PANX2, PAQR6, PAQR7, PARD3, PARD3B, PARP10, PARP3, PARPBP, PARVB, PATJ, PATZ1, PAX3, PAX6, PAXIP1, PBX1, PBX4, PCDH19, PCDH8, PCDH9, PCDHB11, PCDHB14, PCDHB2, PCDHGA10, PCDHGA6, PCDHGB6, PCED1A, PCED1B, PCF11, PCGF6, PCK2, PCLO, PCNX1, PCSK1N, PCSK5, PCSK9, PCYOX1L, PCYT1A, PDCD7, PDE1B, PDE6G, PDE7A, PDE8A, PDE8B, PDGFC, PDHB, PDK3, PDLIM3, PDLIM4, PDP1, PDP2, PDXP, PEA15, PECR, PELI3, PERP, PES1, PET117, PEX12, PEX5, PFKFB4, PFKM, PGBD1, PGCKA1, PGGT1B, PGM2L1, PGP, PHACTR1, PHACTR2, PHF12, PHF5A, PHKB, PHLDA3, PHYHIPL, PI4K2B, PID1, PIGBOS1, PIGM, PIGP, PIGQ, PIGZ, PIK3CB, PIK3R3, PILRA, PIM2, PIM3, PINK1, PITPNM1, PITPNM2, PITX1, PITX2, PKD1, PKD1L1, PKD2, PKHD1, PKN1, PKP2, PLA2G4C, PLA2G4E, PLA2G4F, PLAAT1, PLAAT3, PLAT, PLCB1, PLCB2, PLCD1, PLD1, PLEC, PLEKHA2, PLEKHA8, PLEKHF1, PLEKHG2, PLEKHG3, PLEKHG4B, PLEKHO2, PLK1, PLPP3, PLPP4, PLSCR4, PLXND1, PMEL, PMS2, PNLIPRP3, PNMA3, PNMA8A, PNMA8B, PNPLA1, POLD1, POLDIP2, POLE2, POLE4, POLI, POLL, POLR1A, POLR1B, POLR3A, POLR3B, POLR3C, POMT2, PON3, POU2F1, POU5F1, PPARGC1A, PPFIBP2, PPM1A, PPM1L, PPP1CC, PPP1R1A, PPP1R3D, PPP2R2B, PPP2R3B, PPP6R1, PRAME, PRDM1, PRDM10, PRDM15, PRDM5, PRELP, PRICKLE1, PRICKLE2, PRIM2, PRKAB1, PRKACA, PRKAG2, PRKCA, PRKCD, PRKG2, PRLR, PRMT2IP, PRORP, PROSER1, PROSER2, PRPF31, PRR11, PRR22, PRR5L, PRRG1, PRRG3, PRRT1, PRSS12, PRSS16, PRSS21, PRSS23, PRUNE2, PSD, PSMD10, PSPN, PTAFR, PTBP2, PTGES2, PTHLH, PTK6, PTP4A3, PTPN12, PTPN14, PTPRA, PTPRE, PTPRG, PTPRN2, PTPRS, PTPRT, PTPRU, PUS7, PUS7L, PYCR3, QNG1, QPCT, QTMAN, RAB11FIP2, RAB20, RAB29, RAB30, RAB31, RAB36, RAB6B, RAD51, RAD51B, RAD54B, RAET1L, RAI1, RAI14, RALA, RANBP2, RANGRF, RAP1GAP, RAP1GAP2, RAPGEF1, RAPGEF4, RAPGEF6, RAPGEFL1, RARRES2, RASA2, RASAL1, RASAL2, RASGEF1A, RASL10A, RASSF3, RASSF8, RASSF9, RAVER2, RBBP6, RBBP8, RBCK1, RBFOX1, RBL1, RBM10, RBM43, RBM4B, RBMS2, RC3H2, RCBTB1, RCN3, RCOR3, RDH12, RDH5, REC8, RECQL4, REEP1, REPS1, RERG, RFC1, RFLNB, RFWD3, RFX3, RGP1, RGS5, RIBC2, RIMS3, RIOK3, RIPK3, RIPPLY2, RMI2, RND2, RNF103, RNF111, RNF150, RNF170, RNF213, RNF39, RNLS, RNPC3, ROBO3, ROM1, ROR2, RORA, RPL36A, RPL7, RPS10, RPTOR, RRAGD, RSBN1L, RSKR, RSPH1, RSPH10B2, RSPH14, RTL6, RTL8A, RTN4IP1, RTP4, RTTN, RUFY3, RUNDC1, RUNDC3A, RWDD2B, RYK, RYR3, S100A3, SACK1A, SALL2, SAMD5, SAMD9, SAMD9L, SAMHD1, SAMM50, SARS1, SAXO2, SAXO6, SBSN, SBSPON, SCN2A, SCN3B, SCN4B, SCNN1G, SCRIB, SCUBE2, SCUBE3, SCYL3, SDC3, SDK1, SDK2, SDR16C5, SEC14L2, SEC22A, SEC24B, SEC24D, SEC31B, SEC61A1, SECISBP2L, SECTM1, SELENOI, SELENOT, SEMA4F, SEMA5A, SEMA6A, SEMA6D, SEPTIN1, SEPTIN11, SEPTIN6, SEPTIN8, SERPINB1, SERPINB13, SERPINB6, SERPINE3, SERTAD4, SESN3, SESTD1, SEZ6L2, SFR1, SFTPC, SGPL1, SH2D3A, SH3BP4, SH3BP5, SH3GL3, SH3GLB2, SH3PXD2B, SH3RF2, SHC1, SHC3, SHISA2, SHISA4, SHLD1, SHPK, SIGLEC10, SIM2, SIMC1, SIN3B, SIPA1L2, SIX2, SIX5, SLA2, SLC10A7, SLC11A1, SLC12A8, SLC13A3, SLC16A1, SLC16A13, SLC16A6, SLC18A2, SLC20A2, SLC24A1, SLC24A5, SLC25A21, SLC25A23, SLC25A30, SLC25A40, SLC25A42, SLC25A44, SLC26A1, SLC26A11, SLC26A2, SLC26A6, SLC27A6, SLC2A11, SLC2A9, SLC30A6, SLC33A2, SLC35B4, SLC35C1, SLC35D4, SLC35F5, SLC35G1, SLC37A2, SLC37A3, SLC38A4, SLC38A9, SLC39A1, SLC39A2, SLC45A4, SLC4A3, SLC52A1, SLC52A3, SLC60A1, SLC67A2, SLC6A4, SLC71A2, SLC7A1, SLC7A4, SLC7A8, SLC9A8, SLC9B2, SLF1, SLFN12, SLFN5, SLITRK4, SLURP2, SLX4, SMAD9, SMARCA1, SMARCD2, SMIM10L2A, SMIM29, SMIM47, SMYD5, SNX10, SNX16, SNX21, SOCS1, SOCS2, SOCS4, SON, SOX13, SOX2, SOX5, SPA17, SPACA9, SPACDR, SPAG8, SPARC, SPARCL1, SPART, SPATA13, SPATA33, SPECC1, SPEF2, SPEG, SPIN3, SPIN4, SPINK2, SPIRE2, SPMAP2L, SPMIP6, SPOPL, SPRED3, SPRN, SPRR2A, SPRY4, SPTB, SPTBN1, SPTLC2, SRBD1, SRGAP2C, SRSF11, SRSF12, SSBP3, SSBP4, SSC4D, SSPN, ST3GAL4, ST6GAL2, ST8SIA1, STAMBPL1, STARD3, STEAP1, STEAP2, STEAP3, STEEP1, STIP1, STK10, STK11IP, STK16, STK39, STK4, STN1, STOX1, STRADB, STRIP1, STS, STX5, STXBP4, SUGCT, SULT1A1, SUMO3, SUMO4, SUPT20H, SUPT3H, SUSD1, SUSD3, SUZ12, SVIP, SVOPL, SYBU, SYCE2, SYCP2, SYNGAP1, SYNGR3, SYNJ1, SYNJ2, SYNPO, SYT12, SYT7, SYTL3, TAB3, TADA3, TAF15, TAF1A, TAF4, TAF8, TAFA2, TAGLN, TANGO6, TAP2, TARS2, TBC1D10A, TBC1D19, TBC1D24, TBC1D8B, TBKBP1, TBX19, TC2N, TCAF2, TCEAL2, TCEAL3, TCF20, TCF7L1, TCN2, TDRKH, TEAD1, TEAD2, TEC, TEDC2, TENM2, TENM4, TESK2, TF, TFAP2E, TFCP2, TG, TGFB2, TGFB3, TGFBR1, TGM2, THAP10, THAP8, THAP9, THBD, THBS2, THNSL1, THOC5, THRA, THUMPD2, TIA1, TIGD2, TINAGL1, TJAP1, TLCD2, TLCD5, TLDC2, TLL1, TLR2, TLR5, TM7SF3, TMC5, TMED10, TMED8, TMEM106A, TMEM108, TMEM116, TMEM121, TMEM135, TMEM139, TMEM144, TMEM150C, TMEM154, TMEM158, TMEM161B, TMEM184B, TMEM201, TMEM209, TMEM220, TMEM234, TMEM260, TMEM266, TMEM268, TMEM269, TMEM272, TMEM38B, TMEM59L, TMEM61, TMEM74, TMEM86A, TMEM94, TMIE, TMPO, TMTC1, TMUB2, TNC, TNFRSF10A, TNFRSF10B, TNFRSF10D, TNFRSF21, TNFSF12, TNFSF13, TNFSF15, TNK1, TOGARAM1, TOGARAM2, TOMM40L, TOMM70, TONSL, TOP3B, TOR4A, TP53I13, TP53INP1, TP53INP2, TPCN2, TPD52, TPK1, TPRG1, TRABD, TRAF3, TRAF5, TRANK1, TRDMT1, TREX2, TRIAP1, TRIB1, TRIM14, TRIM32, TRIM6, TRIM68, TRIM9, TRIP6, TRMO, TRMT10A, TRO, TROAP, TRPC1, TRPV1, TRPV3, TSPAN1, TSPAN31, TSPOAP1, TSPYL4, TSPYL5, TSSK3, TST, TTC17, TTC21A, TTC28, TTC9, TTN, TUBA4A, TUBB4A, TUBD1, TUBG1, TUSC1, TXLNA, TXNDC16, TXNRD2, TYRP1, TYW1B, TYW2, TYW3, U2AF1L4, UBA2, UBA6, UBE2G2, UBE2H, UBE2L3, UBE2L5, UBE3D, UBE4B, UBOX5, UBR3, UCN, UCN2, UGT2A1, ULK3, UMAD1, UNC119, UNC13D, UNC93A, UPK3B, URB2, USP2, USP21, USP28, USP43, USP50, USP54, USP9Y, UTP20, VANGL1, VARS2, VASH1, VAT1, VAV2, VCPIP1, VGLL3, VIM, VIT, VLDLR, VMA12, VPS37D, VPS4B, VPS51, VPS9D1, VRK3, VSTM4, VTCN1, VWA2, VWA7, VWA8, VWCE, WASF3, WASHC3, WBP2, WDHD1, WDR31, WDR36, WDR7, WDR70, WDR72, WDR76, WFS1, WHAMM, WIF1, WIPF1, WLS, WNK3, WNT10A, WNT10B, WNT16, WNT4, WNT6, XAF1, XBP1, XDH, XG, XK, XKR8, XPC, XPO5, XPR1, XRCC2, YAF2, YBEY, YBX2, YJEFN3, YRDC, ZBED2, ZBTB26, ZBTB3, ZBTB34, ZBTB37, ZBTB46, ZBTB47, ZBTB49, ZBTB7C, ZBTB8A, ZC2HC1C, ZC3H11A, ZC3H12B, ZC3HAV1L, ZCCHC24, ZDBF2, ZDHHC1, ZDHHC11, ZDHHC11B, ZDHHC15, ZDHHC21, ZEB2, ZFAT, ZFP14, ZFP3, ZFP37, ZFP62, ZFP82, ZFPM2, ZFR, ZFTA, ZFYVE16, ZGLP1, ZIC2, ZKSCAN4, ZKSCAN8, ZMAT1, ZMYND15, ZMYND8, ZNF112, ZNF135, ZNF155, ZNF174, ZNF197, ZNF202, ZNF211, ZNF213, ZNF215, ZNF219, ZNF225, ZNF227, ZNF235, ZNF248, ZNF253, ZNF256, ZNF263, ZNF273, ZNF280B, ZNF280D, ZNF281, ZNF283, ZNF284, ZNF286A, ZNF287, ZNF311, ZNF318, ZNF326, ZNF329, ZNF345, ZNF35, ZNF354C, ZNF365, ZNF382, ZNF396, ZNF420, ZNF425, ZNF43, ZNF430, ZNF438, ZNF442, ZNF445, ZNF449, ZNF45, ZNF460, ZNF470, ZNF473, ZNF485, ZNF501, ZNF506, ZNF507, ZNF517, ZNF518B, ZNF528, ZNF530, ZNF532, ZNF540, ZNF543, ZNF547, ZNF554, ZNF561, ZNF565, ZNF568, ZNF582, ZNF587, ZNF587B, ZNF589, ZNF594, ZNF597, ZNF599, ZNF608, ZNF611, ZNF613, ZNF628, ZNF629, ZNF649, ZNF653, ZNF655, ZNF667, ZNF674, ZNF675, ZNF682, ZNF689, ZNF691, ZNF70, ZNF701, ZNF707, ZNF714, ZNF717, ZNF737, ZNF738, ZNF75A, ZNF763, ZNF764, ZNF772, ZNF773, ZNF776, ZNF778, ZNF780B, ZNF784, ZNF79, ZNF81, ZNF813, ZNF816, ZNF829, ZNF843, ZNF845, ZNF846, ZNF853, ZNF862, ZNF865, ZNF90, ZNF93, ZNHIT2, ZPR1, ZRANB3, ZRSR2, ZSCAN12, ZSCAN18, ZSCAN20, ZSCAN21, ZSCAN29, ZSCAN30, ZSCAN9, ZSWIM3, ZW10, ZXDA, ZZEF1
